Paper: PMC11642099
Source: Rummagene, which extracts columns of genes from supplementary tables. Genes are given as human symbols even where the study used another organism, and not in the table's order.

Column: ijms-25-13201.nxml-Table_2-Gene_Symbol
Genes (59): ACHE ADAM10 ADAM17 AGTR1 AKT1 APH1B AR BACE1 BCHE CASP3 CASP7 CDK5 CDK5R1 CFTR CHRNA7 CHRNB2 CSF1R CTSD CYP19A1 ECE1 EGFR ESR1 ESR2 F2 FYN GAA GAPDH GSK3B GSTP1 HMGCR HSD17B10 LRRK2 MAOA MME MMP9 MPO MTOR NCSTN NFE2L2 NOS1 NOS3 NTRK1 PARP1 PIK3CA PIK3R1 PSEN1 PSEN2 PTK2B PYGL PYGM RET SIGMAR1 SLC2A1 SLC6A3 STAT3 TBK1 TERT TLR4 TRPV4
